Paper: PMC6312402 (part 6 of 14)
Source: Rummagene, which extracts columns of genes from supplementary tables. Genes are given as human symbols even where the study used another organism, and not in the table's order.

Column: elife-41460-supp2.xlsx-GEEX_1-Symbol
Caption: in most cases more than 90% of bEXOmiRs were recovered upon EV fraction sequencing (**Supplementary file 2**)  Data from all sublibrary screens with bEXOmiR recovery rates
Genes (2341): ZNF18, MBD1, SERTAD1, GLYR1, KCNH8, SRRT, ZNF229, MESP2, PRPF18, RFX8, MED26, ZNF84, ANKRA2, PHF8, LRFN1, CELF2, MIF4GD, MZF1, KCMF1, MAGOHB, NIP7, ZNF709, PIWIL1, ZSCAN22, TBX19, HABP4, ZBTB41, SPATA7, ZSCAN30, WWTR1, THAP9, RBM47, TBX4, IKZF2, TULP3, SRSF9, ANKRD33B, MSX2, BTF3L4, GTF3A, TOE1, ARID3A, UTP3, ZNF454, AKTIP, CPSF2, GPATCH3, OTP, PPFIBP2, NKX3-1, FOXH1, ZNF641, LHX3, ZXDA, RRP1B, ZNF627, MED29, SSH1, ZFHX4, ZNF354C, NOVA1, ZNF474, KRTAP5-1, ZSCAN9, LARP1B, JMJD1C, PABPN1, KIF4B, LSM2, ZZZ3, ZNF234, MYRFL, RRS1, TGFB1I1, NIFK, UTF1, HNRNPUL1, EMX1, ECD, CDCA7L, RPS19BP1, HSFX1, SCML4, RDM1, NR1D2, TTF2, DTD1, MEF2A, DEPDC5, VPS4B, MBNL1, THAP11, HELZ, DMRT3, SSU72, ZNF292, TAF9B, ZNF648, AEBP2, GNL3, ASAP1, HBS1L, RBMS1, CCNL2, ZNF451, INO80, NXF2B, TRPC5, TAF1C, BAZ2A, RO60, BORCS8, IRX5, SCML1, USF2, BRMS1L, SKIC8, ZBED2, NOTO, SMAD5, DHX35, ZBTB18, RIOX2, ZNF207, CENPW, HLX, RFX2, ZNF282, ZNF625, ZNF219, NR4A1, FOXE1, ASH1L, FRG1, KHDRBS2, TLX2, ZNF124, H4C12, ZCCHC17, GLIS2, TADA3, GLIS1, ZNF558, TEF, SUSD2, ST18, RELL2, ZNF517, SF3B3, ZNF586, SSX2B, ZBTB6, KMT5C, MSH5, WIZ, SMPD3, ZNF713, TBX20, ASCL5, SLC29A3, ZNF197, NAT10, EIF3H, ZBTB24, ZNF839, MYBBP1A, ZC3H10, ZNF711, TCEAL8, FOXB2, PRM2, CNOT7, RTF1, ZNF793, NKX2-6, NPAS1, ZNF16, HIF3A, VGLL3, ZNF74, PPFIBP1, RSF1, ZNF561, CSTF2, ZNF652, TNP2, NUFIP1, NHLH2, KDM5C, RHOXF1, PITX2, UNCX, ZNF274, TRMT2A, ZNF626, FOXD4L4, TBC1D10B, RFX3, PDCD7, ZBTB11, PRDM8, ZNF253, DLX4, ZNF230, TBX15, DENR, SKI, DNAJC6, DCP2, HMGXB3, TIGD4, ABI2, ADAP1, ALYREF, ELAVL3, UBN1, ZC3H8, GPATCH1, RBM41, HOXB5, RAG2, CPSF4L, TBPL2, ZNF600, TUT4, ZNF429, ZNF256, ZNF181, HOXC9, PURG, NANOGNB, ZNF296, TAF5L, ZNF385C, TGIF2LY, FERD3L, ZNF225, TCF7L1, HES5, TEX15, ZNF267, AARSD1, MED13L, KRTAP5-9, KIAA1549, KCNH1, BRWD1, FOXD4, DDX25, RPL21, DAZ4, WASL, ZNF345, HNRNPL, RBM14, ZNF383, APOBEC2, MXI1, SARNP, ZNF224, DHX58, ZNF543, MYNN, CACTIN, ZNF683, NPAS3, ZNF75A, CST1, RAB27B, PRRX2, PABPC1L2B, SRSF8, TGS1, SCRT2, DUSP28, CEBPE, PAIP1, ZNF780A, ZNF717, EXOSC2, FOXP2, MCOLN3, NOL6, KLF11, LRRC47, PLXNA1, RBM10, H1-8, ZNF784, FRMD5, FGF18, ZNF160, FOXQ1, DEPDC1B, BANF2, ZNF419, ZFP42, TFAP2B, ASCL4, FOXS1, PBX3, RBMY1B, ZNF214, ZNF534, HSFY1, CIRBP, ZMYM4, MXD3, PHF20, ZNF441, DAZ1, IRF6, WDR46, RPS4Y1, CLIP2, EIF6, UPF3B, ZNF536, MIDEAS, FGFBP1, ZNF578, ANKRD54, ZNF649, DBR1, ZFP91, SNRNP70, CTR9, STX5, TICAM1, HOXA7, AGRN, ATOH1, NELFCD, CUX2, FOXK1, ZIM3, RPL22L1, POU5F1B, ATF7IP, RMI2, ZNF787, TCEANC2, TRNAU1AP, COIL, SP100, MED18, U2AF1, MDFIC, TCEA2, ZNF639, RNASE6, EBF4, CTNNBIP1, GEMIN5, DMRTB1, H3C6, KLF3, SALL4, LRCH4, ZNF747, BRF2, ZFP41, ZNF800, POU3F2, HOXC5, DGCR8, KIF22, ZNF394, RAX, SIX1, MED9, ZNF729, DMRTC1B, KCNH5, EHF, CNOT9, HNRNPH3, TFAP2E, RPL26, ZNF507, RBFOX1, ABLIM1, ANKS3, ZSCAN31, KLF1, DUSP5, YAF2, MED10, ALX1, ZNF556, ZNF439, ZNF691, STOX1, EIF2D, RBPMS, PITX1, EVX1, APOBEC3B, TGIF1, BDP1, ZFP28, OSTF1, RBM6, ASCC1, PTBP2, ZNF416, SORBS3, CASZ1, MRI1, HNRNPCL1, TRA2A, ATOH8, RAD54L2, TFAP4, ZNF322, ZNF619, ZFP90, LMO3, ZNF318, EIF2B1, TADA2A, EMX2, DLX6, H4C4, TSG101, PKHD1L1, SSX5, ZIM2, ZNF573, PABPC1L, ZNF177, MED27, CCDC71, SACK1B, ZNF623, NFRKB, REM2, PTF1A, FOXN4, TAX1BP3, KAZALD1, ZNF823, H4C1, TIGD7, ZNF567, MND1, DDX27, ZFAT, H2AC16, PRDM6, ZNF778, GBX1, SNRPN, TMEM121B, ZNF468, ANKRD10, ZNF541, TCF24, ESX1, FOXN1, TBC1D10A, UTP4, FGF22, ZNF28, ARX, CDH16, ATF7IP2, CEBPD, JMJD4, PAXBP1, BOLL, ZNF239, MYOG, STRBP, CDC40, RBMS3, HENMT1, ZNF571, ZNF766, SMYD1, ZNF562, ZSCAN4, NLRC5, ZNF326, ZNF266, SNAPC4, HOXB6, ANKRD34B, CTCFL, SKOR1, EYA3, STAT2, ZNF35, SIGIRR, NRARP, SPI1, NLRC3, ZFP69, SSX4B, KLF10, GDF11, SLC26A3, LENG9, WDR83, ZNF599, ZNF337, TEAD4, ZNF816, ZBTB38, ZNF770, POP7, ZKSCAN2, NRL, LSM7, MED6, PLXNB1, ZNF280A, GTF3C6, ZNF706, DDX56, NANOS1, H4C3, ZNF629, ZNF653, SRBD1, ZNF418, ZNF408, TRUB1, SUN3, AHRR, CSTF1, IRX2, DIDO1, RPF1, SIX6, YEATS2, MXD4, ARHGAP22, ZNF689, MYT1, GTF3C4, VSX1, ZDHHC19, CST2, MRTO4, PRDM4, MYF6, SLC22A3, ZNF540, RWDD4, DEPDC7, SLC29A2, EMG1, YEATS4, HLA-DRB5, ZBTB21, ZNF57, ZNF676, ZXDB, FBL, IRF5, SOX3, NOP10, ZNF2, ZNF404, ZNF222, SKIDA1, PNMA1, STAM, CREM, MTREX, PABPN1L, NFE2L3, ZNF808, GZF1, ZFP1, LSG1, TRIP4, ZNF23, GATA2, MBNL3, TADA2B, ZNF799, EGR3, RBM46, ZNF385D, ZNF287, ZNF469, OSR2, PRDM1, HNRNPAB, RFC2, ERI3, CHMP4C, PLXNA3, CELF4, DHX40, HOXA1, SOX18, ZNF260, SMARCD1, ZNF660, DICER1, MED19, ZNF138, YBX1, LCORL, H3-4, ZNF592, ZNF470, LSM4, DDX41, ZNF175, ELOA, SPTBN5, FOXR1, GTF2A1, TRMT1L, ZNF837, TCF4, FOXD4L6, ZNF48, POLR3E, WBP4, DROSHA, NFAT5, ZNF320, RBM26, ZNF7, ZNF34, BHLHE41, ZNF704, PRPF38B, HDGFL2, HP1BP3, ZIC1, ETV3, ZNF280C, SEMA4A, SUPT3H, ZNF43, ZMAT5, CNOT3, NFATC2, TBPL1, ZNF688, ZNF516, ZNF385B, SNRPF, FIZ1, RYBP, PCDH1, PALD1, ZNF37A, ZNF875, BRD9, EXOSC8, MED11, H4C11, ANKRD55, TNRC18, ZC3H13, RBMY1E, HOXB7, ZNF467, SOX17, ADARB1, IKZF4, BCOR, PLEK, VPS72, ZNF428, TCF15, LRRC63, GMEB2, TPRX1, OTOP3, ZNF594, ZNF716, ZNF432, ZNF346, POU2F2, SCML2, HMGN2, RBPMS2, TIGD1, ZNF304, NFIB, ZNF555, CSDE1, ZSCAN21, ZNF512, IRX1, MIER3, SP4, ZNF208, GEMIN4, ZNF491, TMEM131L, LYAR, EEF1B2, TCEAL5, ZNF213, ZNF613, CCDC59, PRB3, BOLA2, DCDC2, KATNBL1, ZNF157, ZNF596, ZBTB7C, USF1, CARHSP1, ZNF438, ZNF93, PRDM13, EGR2, DDX43, TSC22D2, ZBTB1, SNAPC3, ZNF415, RRP9, CHD1L, KLF13, YY1, MAFG, RFX6, SAV1, HNRNPR, TRMT10A, PHOX2A, H1-1, THUMPD1, GNL2, MAP6, ZNF852, ANKZF1, ZNF707, EAF1, LRRC2, KDM8, ZNF669, NOP56, P3H4, DDX50, ZGLP1, ARGFX, ZNF235, SP140, ZNF302, ZNF821, ZNF300, RNPC3, SRSF11, EIF3CL, ZNF616, SMARCAL1, CTIF, RBM11, TNRC6B, EIF4H, NFE2, IRF7, PRDM7, CREBRF, NFIL3, ELF5, DCAF6, TRANK1, PHF3, PGP, HOXD3, ZNF710, DND1, GRM6, BCL6B, HMX2, ID3, CPSF3, ARID2, ZCCHC9, ZNF268, ANKRD35, SIM2, H1-6, CEBPZ, ZSCAN29, KHDC4, PHF12, NKX6-2, ZC3H4, ELOA2, ZNF333, UTP14A, ZBTB7A, RBBP5, THAP4, ZNF407, ZNF550, NUFIP2, NSUN5, MRTFB, ZNHIT3, ZC3H11A, NFIA, ZNF397, PABPC3, SAMD4B, DDX60, BPTF, ZNF251, ZNF420, LHX1, ZNF98, BHLHE23, RAPGEF5, LCOR, BNC1, BYSL, DIP2B, ABLIM3, ZKSCAN5, HIRIP3, YKT6, EEPD1, PITX3, ISY1, TCEAL2, ZNF620, SOX7, TIGD2, MLXIPL, RAN, ZNF490, HOXA6, RBM42, PAPOLG, ZNF22, ARHGEF2, ZCRB1, ZNF117, TMPO, ZNF557, CENPT, SALL3, DEPDC1, SURF6, FEM1A, HOPX, MESP1, ZFR2, EIF4EBP2, SHANK3, GTF2E2, ASXL1, FBN1, TEKT4, EID2, HELB, CSTF2T, SNRNP27, GEMIN7, ARID3B, ZBTB4, ZNF524, ZIC5, E2F6, INSM1, SNAPC5, CLOCK, ZFX, TCF23, KLF17, PDCD6IP, PRKRIP1, PRDM15, MED22, ZRANB2, ZC3H18, DPPA5, SMARCD2, PHF10, FOXB1, HOXB4, ZNF804B, ZNF382, ZNF493, PRB4, SMG6, ZNF836, CWC22, SP2, IRX4, PROX2, MAGED1, SSX3, CXCL6, KRABD3, ZNF500, ZNF681, ZCCHC13, HOXB8, CPSF6, GATAD2B, ZNF148, TOX2, SLX1B, RSPH4A, H1-4, KIF3C, PTPRQ, ZNF827, TBX6, NFATC4, EGR4, IFT54, ZBTB34, ZNF212, HOXD10, RBM4, MTF2, H2AC19, MDFI, NKX1-2, ZNF771, UBTF, RCAN3, ZNF280B, NAA38, ALKBH8, ZNF597, HMX1, DKC1, LMO4, ARL6IP4, MDP1, MACROH2A2, PTPRCAP, AGO2, TBX10, TSPYL4, FOXR2, TOR1AIP1, NFKBIZ, MAFA, ERCC6L2, DDX59, CELF1, ZNF624, ZSCAN25, SMARCD3, RAB11A, ZSCAN23, GABPB2, ZNF440, NOCT, VGLL2, ANKRD33, TFAP2C, POLR3C, EIF3C, ZNF512B, HTR5A, TRAFD1, LHX8, POP4, H2AB3, SNRNP48, SNAPC2, ZNF433, HOXC4, SCRT1, ZNF514, TNS4, SLTM, NAA16, TAF4B, TRPV6, ELF2, ZNF503, ELAVL4, ZNF391, ZMAT2, FUBP1, HOXA5, RBM27, ZNF14, ZNF569, NR6A1, ZNF615, ZNF205, DMRT1, MTF1, RCOR2, ASF1B, MSX1, ZNF71, ANKRD49, SRSF6, SNRPG, MTA2, SLF1, NKX6-3, MBD5, H4C2, RIPPLY1, ELL2, CENPK, ORC4, MBD3L1, KLF5, BSX, AIRE, PHF2, GLI4, LBX2, CEACAM16, AHDC1, RAB35, TNIP1, ZNF576, ZNF518B, RPL7L1, MED8, CHAMP1, ZNF579, ZNF705D, TCEAL1, ATXN1, POU4F2, IGF2BP3, ZNF593, ZNF44, MSGN1, TULP1, MIER1, SKOR2, GRHL1, MED25, FOXD1, MEAF6, HOMEZ, SRSF1, ZNF354A, TAF4, GPATCH8, RAB27A, SP5, TCF19, IL10RA, NFYB, IMPACT, LARP4B, DMRTC2, SALL2, RBM38, BHLHE40, CEP104, H3C13, PUSL1, PLXND1, ATMIN, HEXIM2, ZNF233, SCAF8, RRN3, TSHZ2, ADNP2, SNAPC1, SIX3, KCNH4, ZNF285, ZNF398, CPEB2, ZNF804A, QRICH1, SSX7, ZNF347, GSX2, DIAPH1, ZNF829, ETV2, WDR36, PRIMPOL, TGIF2, ZNF143, PARPBP, MPHOSPH10, DHX33, LHX4, PAIP2, TANK, ZNF570, KLF14, ZNF334, THAP3, FGD1, ELOF1, TANC2, NTN1, ZNF549, ZNF75D, H4C15, SP6, CIRSR, AGGF1, ANKAR, ZBP1, ZNF45, ZBTB7B, MAGOH, RBMY1J, MED7, PUS7L, MCMDC2, ESRP1, SCAF1, ARID5A, HOXD1, THAP6, SF3B6, RAVER1, ZNF3, ANKRD45, CYTL1, METTL8, RGS7, DVL3, MEF2D, ZNF714, LMCD1, SERTAD2, ANKRD16, PLXNC1, BORCS8-MEF2B, SHISA8, LMX1B, SF1, KRABD5, BARHL1, DZIP1L, TAF8, ZNF721, LARP6, TDRD9, MED4, KATNAL1, SETMAR, EIF4E2, DPRX, RRP1, SSBP3, PTRHD1, GTF2IRD2, RBMY1F, ADGRA1, ZNF76, LRRFIP1, NPM3, TBX2, ZNF780B, SNRPB2, ZUP1, FMR1, FOXL1, PRPF38A, SUGP1, TLE2, FOXD4L1, POP5, ZNF133, APLP2, NUP210L, FOXJ2, PKNOX2, HOXB3, PAWR, HCFC2, EBF3, GAR1, SF3A2, AGO4, FOXP1, EBF2, PABPC5, EIF3L, EIF3J, NFIX, ZRSR2, MCRS1, GRHL3, ZNF81, BCL9L, CSDC2, ZNF426, H4C13, CREB5, BBX, ZNF687, THAP7, ZNF280D, ZNF354B, NHLH1, ZNF277, MED12L, ZNF605, CPSF7, ZNF414, TAF1A, TRERF1, RRP12, EIF2B3, SP140L, ZNF12, ATL1, MYRF, SRSF5, ZNF697, H1-5, RGS11, ZHX2, MAML3, CPEB4, NEO1, H2BC5, ZNF174, TARBP1, ZNF511, PTPN20, HMGB4, ZBTB47, ZNF513, MTHFSD, SART3, PER3, H2AB2, TNRC6A, PKNOX1, LARP1, SPATA13, DMRT2, FOXN2, HEY1, DEAF1, ZNF560, HOXA4, GPN1, SACK1G, MYOCD, NRBF2, TRA2B, FUBP3, ZNF200, TIPARP, EXOSC4, ZNF565, BARX1, ZNF223, PRDM5, NSMCE4A, LZTR1, ZNF485, HNRNPA1, RCOR1, ZNF610, ZNF430, COPS4, BTD, KMT5B, LEUTX, ZNF442, ZFP62, NARF, MIXL1, SMAD1, ZNF606, BPNT1, ZNF263, SCAND1, ZC3H3, RPP40, ZNF546, NCKAP1L, ZFP92, DDX17, ELF3, H2BC17, ZNF182, ZNF791, POGZ, PAIP2B, HES6, RPAP1, ABCF3, RBFOX2, ZNF92, BOD1L1, DHX34, CWC15, KLF2, FOXF1, ZNF417, ZNF33A, EFCAB6, TBX18, GTF3C3, DUXA, EYA4, SMARCA1, H2AC17, NXF3, LGR4, ORC6, EXOSC1, ANKRD42, FEZF2, ZHX3, ASCL3, VEZF1, HMG20A, JMJD6, EIF1AD, FOXJ1, HES2, ZC3H14, RFX7, ZNF410, MED24, MYPOP, MTA3, YTHDC2, MTPN, ABTB3, ZCCHC8, THOC2, ZBTB2, ACAP3, DDX51, SOS2, SUDS3, ZNF644, ZNF423, AHCTF1, ZNF544, TAF3, ZNF527, LRFN5, CITED4, IRF2BP1, H2AB1, EXOSC3, ZNF680, ESRRB, ZNF33B, H4C6, HIVEP1, PRDM14, SOX13, PHF21B, GEMIN8, ZKSCAN8, TRUB2, RLF, TANC1, ZNF611, EID3, IRF9, PRPF6, NOL12, H4C5, DEPTOR, NKX2-5, GCFC2, DCTN1, ZBTB33, TRIM16, ZNF25, POU2F3, PREX1, ZNF664, NCBP2, ZNF783, RFXANK, CPXCR1, HAT1, NFYA, HSF5, NFIC, ZBED1, NOL4, PHF1, IGHMBP2, ZNF79, POU5F2, CREBL2, GATAD1, PQBP1, ZNF30, ZNF564, PDCL2, ZNF254, SOX14, EXOSC6, EIF4EBP3, RFX5, IVL, ZNF582, MSC, ZNF843, METTL3, SOX5, GEMIN6, TCF21, BAZ2B, AP5Z1, EXOSC9, MACC1, UTP25, ZNF311, NSA2, NFKBIL1, ZNF678, SAP30L, HIVEP2, FAM153A, HOXC8, TBXT, ZNF699, TERF2IP, ZNF114, PUM1, CAMTA2, ZFP37, EBF1, CRAMP1, H4C8, BACH2, ZNF526, ZNF772, CPEB1, KLF9, LEO1, CREBZF, LHX6, ARHGEF10L, RBAK, SLC9C1, ZFP30, ZNF654, L3MBTL2, TRMT13, UBP1, ZNF572, MEIS3, VENTX, NAT14, ZBTB45, GPBP1, MAEL, FOXE3, SLC4A1AP, DHX38, ZNF462, LBX1, POU3F4, ZNF677, HNRNPM, KDM4D, ZNF141, ZBTB49, ZNF83, ANKRD17, EXOSC10, ZNF91, THAP10, ANKRD22, NPAS2, ZFP2, ZNF789, UTP6, ZNF319, BUD31, PRR3, KLF12, SMYD3, LENEP, FTSJ3, SNRNP35, SRRM1, CPEB3, JRKL, ZNF136, DBX1, TCERG1, SCAPER, SETBP1, HMGB3, EEF1D, SMN1, EIF4ENIF1, GCM2, NFKBIE, ZNF396, OIP5, PRM3, ZNF211, DMBX1, AGO1, ZNF350, LBH, ZNF777, ZNF484, TEAD1, TCFL5, ZNF679, RBM12, RORC, NEMF, SHOX, SRSF7, THAP8, ZNF790, TAF13, SIM1, EXPH5, REXO4, ZNF585A, DEPDC4, ZBTB20, PUF60, CASKIN1, KDM5A, SPZ1, ELAVL2, SUN1, ZNF257, HINFP, MIER2, UBN2, FOXD3, ZNF665, ZNF367, ZNF630, KRR1, DDX21, ZNF248, KANSL1L, ETV3L, ZNF730, ZNF134, NLE1, MED21, NOP9, SRXN1, TRPV2, TBL1Y, H1-2, ZNF589, ZNF250, ZBTB48, ZNF135, RPL29, TCEANC, HOXC12, RAVER2, FANK1, ZFP36L1, DDX53, ZNF449, DDX46, FOXD4L3, RBM3, NSUN6, EPC1, PHF6, PLEKHG6, DDX47, HR, ZSCAN16, RPL27A, HMX3, ZNF341, FOXP4, NR2C2, SLX1A, LSM11, INSM2, SF3B5, BRF1, ZNF695, METTL24, ALX4, GATA5, CDX1, ATN1, OSR1, ZSCAN10, FOXK2, ANKS1B, ZFP14, GPR155, ZNF276, NMD3, ANKRD11, MSL2, DDX24, POLR1E, ZNF566, CHURC1, GTF2IRD1, GABPA, ZNF782, ZNF461, ZNF431, SRSF10, ZNF169, SOWAHD, ZBTB26, RBM45, FOXD2, MRFAP1L1, RBMY1D, PLEK2, HAND2, EVX2, DRAP1, NOL10, HOXD8, SOX6, ZNF746, DIS3L, CDKN2AIP, RBM8A, ZBTB44, SOHLH2, ZNF281, CIAO3, HSFY2, SRRM2, ZNF776, SCAND3, NOP53, SP7, OLIG3, RBM43, ZBTB46, TMEM235, SRSF4, MED23, NOP2, ZNF446, RP9, RAPGEF6, ZNF705A, USF3, ZNF552, NKRF, HMGN4, TAF1B, RWDD2B, ZNF26, ZBTB14, NELFB, RGS9, ONECUT2, ZNF385A, MED15, KLF8, POU3F3, KCNH3, ZNF682, ZNF575, SATB1, TOX3, POLR1F, HIVEP3, MECP2, SMG5, ZNF628, ZNF77, POU6F2, IRX6, EBNA1BP2, BZW2, SNIP1, COPS3, ZNF195, RPP30, GSX1, ZSCAN32, ZNF479, TLE6, SLBP, PNRC2, TCF20, SRF, ZNF519, MEIS2, RHOXF2, EIF2S2, WDR12, ZNF41, ZFP3, TCF7, CMTM7, DBX2, ZNF358, RNPS1, ZNF140, ZHX1, ZNF471, ZBTB35, RIGI, ZNF283, H1-7, NYNRIN, SHQ1, ZNF658, UPF3A, MED20, GCM1, SYTL4, SIN3B, ZNF595, MIS18BP1, FOXD4L5, ZNF638, ZNF32, SKIC2, DOHH, ZSCAN2, SNRNP40, SSBP2, TARS3, ZNF749, NAP1L4, IKZF5, ZNF705G, ZNF20, LIMD1, RBMX2, YAP1, ZC3HAV1, LARP7, HELT, ZNF532, TRPC3, ZNF221, GSC2, TRIP13, H2BW1, FIBIN, ESF1, SNRPD1, PRPF40A, ZNF69, MAZ, H3C15, CDCA7, REXO1, RBM15B, RBM23, EOMES, CTPS1, NOM1, RNASEH2A, SYT7, UTP18, GEN1, ZNF577, SOX12, LHX9, H2AC18, LSM1, RPRD1A, ZNF180, MYT1L, ZNF362, ZNF585B, HGS, GLIS3, GBX2, PRDM12, THAP1, ZBTB22, PEDS1, SOX30, ZNF736, ACRBP, EIF3I, MED31, ZSCAN12, BACH1, ZNF106, ZMAT1, ZNF189, SUB1, TIGD6, BICC1, ZNF614, HOXA3, ZBED3, ANKRD44, SP110, KDM4A, CELF6, GTF3C1, SSBP4, FAN1, FOXP3, MRGBP, ZMIZ1, SATB2, DZIP1, RSRC1, PROX1, TFIP11, RRP7A, ARID5B, ZNF121, ZNF154, ACD, POU3F1, PAX4, RPL6, ZNF8, NTN3, SRA1, NOVA2, CDX4, ELL3, ZNF184, PIR, PLXNA4, ZBTB10, ZNF792, KHDRBS3, PAK1IP1, REPIN1, ZNF670, TDG, ONECUT3, ZNF574, UTP20, ZNF99, MED13, ZNF841, EXOSC5, ZNF165, ZNF100, ZNF227, HEXIM1, RCAN1, RALA, VGLL4, ZNF785, BRD7, ZNF501, PDX1, TNP1, ZBTB39, FEZF1, ZNF554, VAX1, TRMT61A, ZNF860, IFIH1, ZNF80, ZBED4, PARP12, RBM19, RBMS2, SIX5, ZNF460, ZNF805, NANOS2, TEAD3, NCBP1, SALL1, IRX3, RNMT, SREK1IP1, JARID2, ANKRD46, KLF16, TOX4, TRMT11, HOXD4, LARP4, SRCAP, ZNF813, ERCC6L, ZNF273, FOXM1, LDB2, ATP6V0A1, TLE3, GSC, ZNF226, LSM10, BHLHE22, ZNF510, NKX2-3, ZNF551, ARID1B, ZNF155, SFSWAP, RFXAP, RBM22, ZNF765, WNT9B, BARHL2, PKHD1, PRICKLE1, ZFP82, KRABD2, EXOSC7, TBC1D10C, RWDD1, ZSCAN5A, ZNF786, NMI, POU6F1, ZNF587, ZNF773, RHOXF2B, SPDEF, GTF2IRD2B, PRPF40B, EIF1AX, H4C16, MTA1, SRY, PWP1, CIZ1, PBDC1, BCORL1, ETV7, PDCD2, TEP1, FXR2, KRTAP9-9, IRF2, CIAO1, FEM1C, POU2F1, LSM5, NKX2-4, MED28, TIGD3, HOXD12, GEMIN2, PNRC1, ZNF845, HES7, ANKEF1, BOLA2B, ZNF324, NXF2, EIF5AL1, ZNF496, RPA4, POLDIP3, BNC2, ADNP, ZC3H6, H4C7, GTF3C5, HELQ, ZNF275, ALX3, VGLL1, FOXC2, DNTTIP2, HDX, RPL39L, BMAL2, TIGD5, ZNF480, RRP36, CCDC81, ZNF580, ADAD2, NSMCE3, POLR2J2, FOXJ3, TSNAX, GRHL2, TUT1, THUMPD3, TSN, RASSF7, ISX, DNASE1L3, HNRNPA1L2, ZNF559, PGBD1, TEAD2, TENT2, BHLHA9, SPNS3, DHX57, CNGA1, ZKSCAN3, TLE5, RAPGEF3, HOXD9, ZNF667, VEPH1, RBM20, ZBTB32, MSANTD4, KDM3A, EN1, EIF1AY, DMRTA1, ORC1, CXXC1, MKX, HOXB13, TCEAL3, RBMY1A1, CENPH, ZKSCAN4, SIRT6, KIF13A, ZNF90, SPEM1, RAX2, ZNF835, H2BC26, ZNF366, ZNF483, DUSP29, TAF7L, TFEC, SPIC, DMAP1, EGR1, BICD1, HGH1, RBM48, ZNF317, VCAN, FAM170A, PCDHB13, TCEAL6, TBX21, TOP3B, SP8, PARN, CELF5, ZNF529, PHAX, ZNF70, RSL1D1, ABT1, ZDHHC11, H3C11, ZNF488, EIF3G, ZNF528, DNMT3L, FOXO6, H1-0, ZNF335, ZFR, ZNF444, HES4, GTF2F1, RBM44, VRTN, FAM171A2, DCP1A, CWF19L1, RPF2, ZNF132, PARP14, ZNF445, MAP1S, ASH2L, PTBP3, ZNF329, RBMX, BATF, CITED1, TFDP3, H1-10, TCEA3, PBX2, YY2, ORC5, MCM9, YTHDC1, NAB1, HELZ2, GNAT3, ANKRD1, NPM2, ZNF705B, HOXC6, VTA1, POT1, ASAP3, GMEB1, ZIK1, DPH2, ZFPM1, GON4L, GIN1, AIMP1, RBM17, ZNF831, PHF5A, SRSF12, DSCAM, TCEAL7, AGO3, ZNF684, TOX, DRGX, TCEAL4, ZNF675, HOXA10, SAP18, OAS3, CHRAC1, FIGLA, ELP5, ZMAT4, ZNF284, LIN28A, ZNF618, SUPT7L, SLC38A4, SAMD4A, SETD2, MED30, ZNF547, SETDB2, NAB2, H3C12, LIN54, RBM12B, PAX1, RALY, SOWAHB, ANKHD1, SOX8, HOXA2, JDP2, CREG1, PHC3, XPO5, HHEX, PRR12, APOBEC3F, ZNF703, U2AF1L4, ZFP57, ZNF763, MED17, CELF3, HIC2, ZIC4, KRI1, TINF2, BATF2, SWAP70, GTF3C2, ZNF107, ZNF530, MYF5, KMT5A, DDX55, NACC1, PRDM9, SAFB2, DNTTIP1, ELP4, RBPJL, HOXC10, TOP3A, EIF3E, ZNF19, FAM32A, ZNF740, CXXC5, MAK16, KASH5, ZNF365, BMAL1, TGIF2LX, RFX4, ANKHD1-EIF4EBP3, PRDM2, H2AC25, ZNF674, GTF2A2, ZNF506, ZNF215, ARID3C, ZNF232, RFX1, SPIB, ENTREP1, EIF1B, ZBTB25, ZNF425, ASCL1, ZKSCAN7, ZSCAN5B, ZNF142, ANKRD6, DNASE1L2, CC2D1A, TRMT5, TSPYL1, KLF15, ZNF583, ZNF581, CBFA2T2, THAP2, FOSL2, RBM4B, SORBS2, ZNF764, TRMT10B, SMAD9, SNRPB, ZNF768, TEKT1, HES3, EIF4E3, POU4F3, SLC22A17, RBMXL2, ZFHX2, TAS2R20, MYEF2, ZBTB37, ADAT1, MRO, BASP1, DACH2, ZBTB43, PAPOLB, ZNF101, ZNF774, SOHLH1, TBR1, RFC3, ZNF671, LDB1, SNRPA1, HAVCR1, PRPF39, MED16, ZNF750, NOC2L, VIRMA, THOC3, HOXB2, H2AJ, ZNF486, HDAC11, ZNF655, PTOV1, ZNF568, ZNF701, H3C1, ZNF286A, MED14, DVL2, BOP1, OVOL2, ZSCAN1, ZFP36L2, SERTAD3, ZNF878, ZNF343, CNOT6, RPL9, NAF1, KLF7, DMRTA2, SDCBP, SUGP2, SLC2A4RG, EFTUD2, ASCL2, DNAAF10, RBM18, IGF2BP2, MED12, DISP3, DACH1, VAMP7, TSHZ1, ZNF395, VAX2, EIF3D, ZNF662, RBM28, IRF2BP2, ESS2, ZNF548, ZNF17, EVI2B, RAB11B, ZNF700, SAP30, AKNA, ZNF775, RECQL, FOXI2, ABRA, GTF2I, NRG1, ZXDC, SCAF4, GTF2A1L, SIX2, NOBOX, KDM3B, ZBTB12, ZNF621, ZNF672, TBX1, ILF2, NKX2-8, GRWD1, CGGBP1, GTF2H2, ANKRD7, ZNF584, HNRNPA2B1, TAF6L, TFAP2D
